Paper: PMC9825011
Gene lists read by software from the paper's tables and supplementary files (Rummagene). Names were converted to human gene symbols, whatever the organism studied; row order is not kept.

Column: 13072_2022_477_MOESM2_ESM.xlsx-Annotation_XY_450-CT_Gene_name
Caption: reported to be non-specific in Zhou et al. [36] (31/38), Price et al. [37] (**2**)  Additional file 2: Table S2. Extended XY probe annotation for Illumina 450K array
Genes (61): AKAP4 ARX CBLL2 CPXCR1 CSAG1 CT45A1 CT45A6 CT47B1 CT55 CTAG2 DDX53 FAM133A FATE1 FMR1NB FTHL17 GAGE1 GAGE12J GAGE2A IL13RA2 LUZP4 MAGEA1 MAGEA10 MAGEA12 MAGEA2 MAGEA3 MAGEA4 MAGEA6 MAGEA8 MAGEB1 MAGEB2 MAGEB3 MAGEB4 MAGEB6 MAGEC1 MAGEC2 MAGEC3 PAGE1 PAGE2 PAGE2B PAGE3 PAGE4 PAGE5 PASD1 PLAC1 SAGE1 SPANXC SPANXN1 SPANXN2 SPANXN3 SPANXN4 SPANXN5 SSX1 SSX3 SSX5 SSX7 TAF7L TENT5D TFDP3 TSPY2 XAGE3 XAGE5

Column: 13072_2022_477_MOESM2_ESM.xlsx-Annotation_XY_450-CT_identifier
Caption: reported to be non-specific in Zhou et al. [36] (31/38), Price et al. [37] (**2**)  Additional file 2: Table S2. Extended XY probe annotation for Illumina 450K array
Genes (55): AKAP4 CBLL2 CPXCR1 CSAG1 CT45A1 CT45A3 CT45A6 CT47B1 CT55 CTAG2 DDX53 FATE1 FMR1NB FTHL17 GAGE1 GAGE6 LOC100533997 LUZP4 MAGEA1 MAGEA10 MAGEA12 MAGEA3 MAGEA4 MAGEA6 MAGEA8 MAGEB1 MAGEB2 MAGEB3 MAGEB4 MAGEB6 MAGEC1 MAGEC2 MAGEC3 NXF2 PAGE1 PAGE2 PAGE2B PAGE3 PAGE4 PAGE5 PASD1 PLAC1 SAGE1 SPANXD SPANXN1 SPANXN2 SPANXN3 SPANXN4 SPANXN5 SSX1 SSX3 TAF7L TFDP3 XAGE3 XAGE5

Column: 13072_2022_477_MOESM3_ESM.xlsx-Annotation_XY_850-CT_Gene_name
Caption: XTR on the 450K array were reported to be non-specific in Zhou et al. [**3**]  Additional file 3: Table S3. Extended XY probe annotation for Illumina EPIC array
Genes (62): AKAP4 ARX CBLL2 CPXCR1 CSAG1 CT45A1 CT45A6 CT47B1 CT55 CTAG2 DDX53 FAM133A FATE1 FMR1NB FTHL17 GAGE1 GAGE12J GAGE2A IL13RA2 LUZP4 MAGEA1 MAGEA10 MAGEA12 MAGEA2 MAGEA3 MAGEA4 MAGEA6 MAGEA8 MAGEB1 MAGEB2 MAGEB3 MAGEB4 MAGEB5 MAGEB6 MAGEC1 MAGEC2 MAGEC3 PAGE1 PAGE2 PAGE2B PAGE3 PAGE4 PAGE5 PASD1 PLAC1 SAGE1 SPANXC SPANXN1 SPANXN2 SPANXN3 SPANXN4 SPANXN5 SSX1 SSX3 SSX5 SSX7 TAF7L TENT5D TFDP3 TSPY2 XAGE3 XAGE5

Column: 13072_2022_477_MOESM3_ESM.xlsx-Annotation_XY_850-CT_identifier
Caption: XTR on the 450K array were reported to be non-specific in Zhou et al. [**3**]  Additional file 3: Table S3. Extended XY probe annotation for Illumina EPIC array
Genes (56): AKAP4 CBLL2 CPXCR1 CSAG1 CT45A1 CT45A3 CT45A6 CT47B1 CT55 CTAG2 DDX53 FATE1 FMR1NB FTHL17 GAGE1 GAGE6 LOC100533997 LUZP4 MAGEA1 MAGEA10 MAGEA12 MAGEA3 MAGEA4 MAGEA6 MAGEA8 MAGEB1 MAGEB2 MAGEB3 MAGEB4 MAGEB5 MAGEB6 MAGEC1 MAGEC2 MAGEC3 NXF2 PAGE1 PAGE2 PAGE2B PAGE3 PAGE4 PAGE5 PASD1 PLAC1 SAGE1 SPANXD SPANXN1 SPANXN2 SPANXN3 SPANXN4 SPANXN5 SSX1 SSX3 TAF7L TFDP3 XAGE3 XAGE5
